Paper: PMC11727171
Source: Rummagene, which extracts columns of genes from supplementary tables. Genes are given as human symbols even where the study used another organism, and not in the table's order.

Column: cimb-46-00834.nxml-Table_2-Gene
Genes (36): ABCB1, ABCB4, ALOX5AP, CACNG7, CAMK2A, CCRL2, CDKN1C, CDON, CLXN, CNTN1, CSF3, CYTH4, DSC3, EGLN3, FSD1L, GAB1, GDA, GMFG, GYPC, IL1A, INHBA, KCNMB4, KCNN2, LCP2, PAIP2B, RASD2, RIMS3, RIPOR3, SAA2, SEMA7A, SIRPB1, SNAP91, SPX, TMOD2, TRIM9, VIPR1

Column: cimb-46-00834.nxml-Table_2-H1792_vs_H1792_Pac_1
Genes (33): ABTB3, AMY2B, C9orf72, CADM1, COMMD3-BMI1, DMRTA1, GABBR1, GPSM3, H2BC18, HLA-DPA1, HLA-DPB1, HLA-DRB1, IGF2, KIF5C, LDB2, MPZL2, MYORG, PDPN, PPFIA4, PPP4R3C, PTPRO, RFX8, SCG2, SERPINB7, SPICE1, TMEM265, TMEM86A, VGLL3, VSTM4, ZNF33B, ZNF443, ZNF558, ZNF836

Column: cimb-46-00834.nxml-Table_3-Gene
Genes (24): ACTA2, ARHGAP4, ATP10A, B3GALT2, B4GALNT1, C4orf50, CCDC152, CCDC38, CDKN2A, FBLN2, GAP43, GPR143, H3-7, HSPB6, MCF2L, NCF2, NPW, PCSK9, RAB6C, RBP5, SMPDL3B, TARBP2, TLE2, TMEM37

Column: cimb-46-00834.nxml-Table_3-H1792_vs_H1792_Pac_1
Genes (21): ABHD14A-ACY1, ALDH3A1, APOBEC3G, ARL9, ATP8B4, COBL, DMD, GDNF, HHIPL2, ICAM2, KCNE3, KLHDC7B, LAMC3, LDLRAD4, MGP, MT1E, NEDD9, OAS1, PRG4, UGT1A6, WNT9A
